Paper: PMC4407272 (part 4 of 7)
Gene lists read by software from the paper's tables and supplementary files (Rummagene). Names were converted to human gene symbols, whatever the organism studied; row order is not kept.

Column: elife06857s003.xlsx-BRG1-10kb-bound_Down-List-Gene_name
Genes (1342): A2M, AACS, ABCA4, ABCA7, ABCA8, ABCA9, ABCB8, ABCB9, ABLIM3, ACAA2, ACACB, ACBD4, ACLY, ACO1, ACOX3, ACP5, ACSF2, ACSL3, ACSL6, ACTN3, ACTR1B, ACTR3, ACTR6, ADAM12, ADAM23, ADAM9, ADAMTS14, ADAMTS17, ADAMTS8, ADAT1, ADCK5, ADCY2, ADD3, ADGRA2, ADGRB3, ADGRG1, ADGRG6, ADSS2, AEBP1, AFAP1L1, AFAP1L2, AFF3, AFG3L2, AGA, AGAP1, AGL, AGPS, AGRN, AGXT2, AHCYL1, AHCYL2, AK7, AKAP11, AKAP12, ALDH2, ALDH7A1, ALG14, AMACR, AMHR2, ANGEL1, ANK2, ANKRD28, ANKRD44, ANKRD6, ANKRD9, ANO9, ANXA2, ANXA6, APC, APCDD1, APOD, APOLD1, APOO, APP, APPBP2, AQP2, AQP4, AQP5, AQP6, ARAP1, ARF3, ARHGAP25, ARHGAP31, ARHGAP35, ARHGAP4, ARHGAP42, ARHGEF10L, ARHGEF17, ARHGEF25, ARID1B, ARMC12, ARMC9, ARMH4, ARPC1B, ARPC3, ARRB1, ARRDC2, ARSA, ARSI, ASAH1, ASAP2, ASAP3, ASB9, ASIP, ASPH, ASPM, ATE1, ATF6, ATG16L2, ATG4C, ATM, ATP1A1, ATP1B1, ATP1B2, ATP2B4, ATP4A, ATP6AP1, ATP6V0A1, ATP6V0A4, ATP6V0B, ATP6V1E1, ATP6V1G1, ATP6V1H, ATP8B2, ATP8B3, ATRNL1, AVPR2, B3GLCT, B3GNT7, B4GALT5, B9D1, BAAT, BAMBI, BBS2, BBS5, BBS9, BCAS3, BCDIN3D, BCKDK, BCL2, BCL2A1, BCOR, BDH1, BEST1, BHLHE41, BIN3, BIRC7, BLK, BLTP1, BLTP3A, BMP2K, BMPR2, BNIP2, BNIP3L, BPHL, BRCA1, BSG, BTBD8, BTD, C12orf76, C16orf95, C19orf53, C1QTNF1, C1QTNF3, C1orf21, C20orf144, C2orf72, C3orf18, C5orf22, CA14, CABLES1, CACNA1D, CACNA1G, CACNB3, CACYBP, CALML6, CALR, CAMKK1, CAP2, CAPG, CAPN3, CARD14, CARD8, CAT, CBLN1, CBX4, CBX8, CC2D2B, CCDC136, CCDC146, CCDC15, CCDC171, CCDC184, CCDC24, CCDC28B, CCDC88A, CCDC91, CCNA2, CCNB1, CCNB2, CCP110, CCT7, CD109, CD244, CD248, CD47, CD58, CD59, CD96, CDC16, CDC20, CDC25B, CDC42BPA, CDC45, CDH3, CDH5, CDK5R2, CDK5RAP2, CDKN2D, CDON, CDS2, CEACAM1, CENPB, CENPF, CENPU, CEP170, CEP97, CERCAM, CERS4, CERS6, CES5A, CFAP20DC, CFAP61, CFAP97, CFDP1, CHAC1, CHAMP1, CHD3, CHD4, CHD5, CHI3L2, CHID1, CHL1, CHMP3, CHST11, CHST9, CHSY1, CIRBP, CISD2, CISH, CIT, CKMT2, CLASP2, CLEC2D, CLN6, CLOCK, CLYBL, CNP, CNTLN, COL11A2, COL15A1, COL19A1, COL6A1, COMT, COPS6, COPS8, COQ2, CORO1C, CORO2B, CORO6, COX18, CPEB1, CPEB2, CPEB3, CPPED1, CPQ, CPS1, CPT1A, CPT2, CPXM1, CRB1, CREB3L4, CRELD1, CREM, CROCC, CRTAP, CRYGC, CRYL1, CST2, CST3, CTBP2, CTLA4, CTSB, CTSF, CTSL, CTSV, CTSZ, CUL4B, CXXC5, CYB5R1, CYFIP2, CYP27A1, D2HGDH, DAAM2, DAB2, DAPL1, DBI, DBP, DCDC1, DCPS, DCT, DCXR, DDB2, DDI2, DDOST, DDX42, DDX60L, DENND2D, DENND4C, DEPDC1, DFFA, DGKE, DGLUCY, DHPS, DHX32, DIAPH3, DIP2C, DIPK1A, DIPK1B, DIPK1C, DLAT, DLGAP1, DLGAP5, DMKN, DNA2, DNAAF19, DNAAF9, DNAJC10, DNAJC13, DNAJC28, DNAJC4, DNAJC7, DNASE2, DNER, DNM3, DOCK7, DOK1, DOLK, DPEP2, DSC2, DSCC1, DSP, DTNB, DUSP22, DUT, DYNC1H1, DYNC2I2, E2F2, E2F7, EBF1, ECHS1, ECM1, EDNRB, EEA1, EEIG1, EEIG2, EFEMP2, EGF, EGR2, EGR3, EHBP1, EIF2AK1, EIF3A, EIF4E3, EIF4EBP2, EIF4G3, EN2, ENDOD1, ENDOG, ENO2, EPB41L1, EPB41L5, EPG5, EPHA4, EPS8, EPS8L3, ERBB3, ERC1, ERMP1, ERVFRD-1, ESRRG, ESYT1, ETS1, ETV1, EXO1, EXOC2, EXOC7, EXTL1, FABP7, FAF1, FAIM2, FAM117B, FAM124B, FAM151B, FAM161A, FAM163A, FAM167B, FAM174B, FAM180B, FAM20B, FAM234B, FANCE, FASTKD2, FBLN2, FBXL14, FBXO32, FCGR2A, FCHO1, FCHSD1, FCRLA, FDFT1, FEM1B, FEN1, FGFBP2, FGFRL1, FGGY, FIBP, FIGLA, FIS1, FKBP2, FKBP5, FKBP9, FLACC1, FLRT2, FMNL2, FMOD, FN3K, FN3KRP, FNBP1L, FNDC5, FRAT1, FRMD4B, FSAF1, FSTL1, FYB1, FZD6, FZD9, G6PC3, GAB3, GABRG3, GABRR2, GAGE1, GAK, GALE, GALNT2, GALNT3, GALT, GAS7, GBA1, GCC2, GDF11, GEM, GFM1, GGA2, GHR, GJB1, GJC3, GLB1, GLMP, GNAZ, GNG10, GNG5, GNG7, GNPTAB, GNPTG, GNS, GOLGA4, GOLGA8B, GPAM, GPAT4, GPCPD1, GPI, GPM6B, GPNMB, GPR137B, GPR143, GPR146, GPR19, GPR4, GPSM1, GRID2IP, GRK3, GRK5, GSN, GSTA3, GSTM4, GSTM5, GSTO1, GTF3C6, GUCY1A2, GXYLT1, GYG2, GYPC, GYS1, H1-2, HABP4, HACD1, HACD3, HADHA, HAGH, HAO2, HAUS1, HAUS5, HBS1L, HCFC2, HDAC4, HEATR5A, HERC1, HES6, HEXD, HEXIM1, HFE, HIF3A, HINT3, HIPK2, HJURP, HK1, HLA-B, HLA-G, HMCN1, HMGB1, HMGCL, HMGCR, HOGA1, HP1BP3, HPCAL1, HPD, HPGD, HPS3, HRC, HSD17B14, HSD3B2, HSF4, HSPA12A, HSPB2, HSPB7, HTR2B, HTRA2, HYLS1, HYOU1, IDH1, IDI1, IFI16, IFI6, IFIT1, IFIT5, IFITM2, IFNAR1, IFT57, IFT70A, IFT81, IFT88, IGF2BP3, IGFBP2, IGSF8, IL11RA, IL17D, IL1RAP, INCENP, INPP5F, IQUB, IREB2, IRF2BP1, IRF4, ITGA7, ITGA9, ITM2B, ITPKB, IVNS1ABP, JAG1, JAK1, JAK3, KANK1, KCNAB2, KCNC4, KCNH5, KCNIP3, KCNJ10, KCNJ13, KCNQ5, KCNU1, KCTD3, KIF11, KIF13B, KIF14, KIF18A, KIF20B, KIF21B, KIF22, KIF23, KIF2A, KIF3B, KIF3C, KLF15, KLHL23, KLHL26, KLHL38, KLHL41, KLHL6, KLHL7, KNL1, KPNA5, KRABD3, KREMEN2, KRT79, KYAT3, KYNU, LAMB1, LAMC1, LAMTOR2, LAPTM5, LARGE1, LCA5, LCN1, LCN12, LCP2, LDB1, LDLR, LGALS1, LIAT1, LIG1, LIMCH1, LIMS1, LIMS2, LIPT2, LITAF, LMF1, LMLN, LMNTD2, LONP2, LPAR6, LPIN1, LRP8, LRRC73, LRRFIP1, LRRN4CL, LSAMP, LTBP1, LUC7L2, LURAP1, LUZP1, LYST, LZTS1, MAD2L1BP, MAFB, MAML3, MAMSTR, MAN1A2, MANF, MAP3K12, MAP3K4, MAPK10, MAPK3, MASP1, MAST1, MBOAT1, MBP, MBTD1, MC1R, MCAM, MCCC1, MCF2L, MCHR1, MCOLN1, MCTP1, MCTS1, MDGA1, MDH1, ME1, MEAK7, MEGF8, MEGF9, MEI1, MEIS2, MEIS3, MELTF, MERTK, MESD, MET, METTL9, MFAP3L, MGAT5B, MGLL, MICAL1, MICAL2, MICALL2, MICOS10, MICU1, MICU3, MIS18BP1, MITF, MLANA, MLH3, MLPH, MME, MMP16, MNMIP1, MOCOS, MPND, MPP1, MPRIP, MPZ, MRPL28, MRPL35, MRPL44, MRPS28, MRPS7, MS4A15, MSI1, MSRB1, MSRB2, MTA3, MTDH, MTHFD1, MTMR1, MTMR6, MTSS2, MTX1, MXRA7, MYBPHL, MYEF2, MYH10, MYLK4, MYO16, MYO18A, MYO1B, MYO1D, MYO1E, MYRF, NAGLU, NAGS, NARF, NARS2, NAT16, NAT8, NAV1, NAV2, NCALD, NCAM2, NCAPH, NCCRP1, NDUFB11, NDUFV3, NEK2, NEMP2, NES, NEUROG2, NFATC4, NFIA, NFIB, NHERF2, NHSL1, NHSL3, NIN, NIPSNAP1, NIPSNAP2, NLGN1, NNT, NOTUM, NOX4, NOX5, NPC2, NPEPL1, NPHP4, NR1D2, NR4A3, NRG2, NRG3, NRM, NRN1, NRP2, NRROS, NRXN2, NSMCE2, NT5DC1, NT5M, NTN1, NTN5, NUCKS1, NUCLEOLIN, NUDT9, NXPE3, OAF, OASL, OBSCN, OCA2, OCEL1, OGDH, OLIG1, OMG, ONECUT1, OPLAH, OPN5, OR7A5, OR7C1, ORAI3, OSBPL1A, OSBPL9, OSCP1, OSGEPL1, OSTM1, P2RX4, P2RX7, P3H3, PACSIN2, PADI6, PALM2AKAP2, PANK4, PAPSS1, PAQR4, PAQR8, PARP1, PARP10, PARVA, PARVB, PAXX, PBK, PBRM1, PBXIP1, PCBP1, PCCA, PCCB, PCDHGC5, PCIF1, PCP2, PCSK4, PCSK6, PCSK9, PCTP, PCYOX1L, PCYT2, PDE2A, PDE4B, PDE4D, PDE4DIP, PDE6D, PDF, PDIA6, PDIK1L, PEPD, PERM1, PEX11B, PEX12, PGF, PGM1, PGP, PHF10, PHF14, PHF7, PHGDH, PHOSPHO1, PHTF1, PHTF2, PI15, PI4K2A, PICALM, PIF1, PIGK, PIGZ, PIK3CA, PIK3CB, PIK3R3, PIK3R6, PIP4K2A, PIP5K1A, PIR, PKLR, PKN2, PKNOX1, PLA2G6, PLAAT4, PLBD2, PLCD1, PLCG1, PLD4, PLEC, PLEKHA4, PLEKHA5, PLEKHA6, PLEKHG1, PLEKHG5, PLEKHH1, PLEKHH3, PLEKHO1, PLEKHO2, PLK4, PLOD2, PLSCR1, PLTP, PLXNB1, PLXNB3, PLXNC1, PMM1, PNKP, PNPLA3, PODN, POLQ, POPDC3, POU3F2, PPARD, PPARGC1A, PPFIA1, PPFIBP2, PPIB, PPP1CA, PPP1R12A, PPP1R1B, PPP1R3B, PPP1R3F, PPY, PRAF2, PRCD, PRDX3, PRELP, PRF1, PRIM1, PRKACB, PRKAR2B, PRKCB, PRKCE, PRODH, PROS1, PRPF40B, PRPSAP1, PRRT2, PRXL2A, PRXL2B, PSAP, PSD2, PSEN2, PSIP1, PSRC1, PTPMT1, PTPN1, PTPN11, PTPRU, PTTG1IP, PURA, PURB, PXK, PYGL, PYROXD2, QTMAN, RAB11FIP3, RAB17, RAB27A, RAB32, RAB5B, RAB6B, RAB7A, RABGAP1L, RAD51B, RAD54L, RAET1G, RALB, RAP2A, RAPGEF1, RASA2, RASGRP2, RASSF2, RBBP7, RBL1, RBL2, RBM44, RCBTB2, RCN2, RDH11, RETREG2, REV3L, RFC1, RGS12, RGS17, RGS20, RHEBL1, RHOQ, RIMS3, RIPK4, RMDN2, RMI2, RNASE1, RNASEK, RNASEL, RNF13, RNF130, RNF144A, RNF223, ROBO1, ROBO2, ROGDI, ROPN1B, RPL10A, RPL3, RPS6KA2, RPS6KA5, RPS6KC1, RRBP1, RRP36, RTF1, RTKN, RTN4R, RTTN, RUBCNL, RXYLT1, S100A13, S100A16, S100B, S1PR4, SACM1L, SACS, SAPCD2, SARM1, SASH1, SCAF8, SCAMP1, SCARB1, SCCPDH, SCD, SCD5, SCG2, SCRN2, SDCBP, SDHB, SEC14L1, SELENBP1, SELPLG, SEMA4C, SEMA6A, SEMA6D, SERPINE2, SERPINE3, SESTD1, SEZ6, SFI1, SFTPC, SGCD, SGK3, SH2D1B, SH2D3C, SH2D6, SH3TC1, SHC3, SHCBP1, SHFL, SHROOM1, SHROOM4, SHTN1, SIAE, SIGLEC1, SIGLEC9, SIL1, SIPA1, SIPA1L2, SIRPA, SLAIN1, SLAMF1, SLAMF8, SLC12A5, SLC12A9, SLC16A10, SLC16A7, SLC18B1, SLC19A2, SLC1A4, SLC23A2, SLC25A1, SLC25A13, SLC25A35, SLC26A1, SLC26A11, SLC26A2, SLC27A1, SLC29A2, SLC2A13, SLC2A4, SLC31A1, SLC33A2, SLC35E4, SLC37A2, SLC38A6, SLC39A11, SLC39A6, SLC43A3, SLC45A2, SLC49A4, SLC5A4, SLC67A1, SLC6A15, SLC7A2, SLCO5A1, SLTM, SMARCAL1, SMC2, SMDT1, SMIM14, SMPD2, SMPDL3B, SNAI2, SNTA1, SNUPN, SNX21, SNX6, SOAT1, SOD3, SORT1, SOX10, SOX6, SPARC, SPATA13, SPATA20, SPATC1, SPCS1, SPIRE1, SPMIP4, SPON2, SPOP, SPP1, SPPL2A, SPSB1, SPTAN1, SPTBN1, SRBD1, SRCIN1, SREBF1, SSPN, SSR4, ST3GAL1, ST3GAL4, ST3GAL5, ST6GAL1, ST6GALNAC1, ST6GALNAC2, ST6GALNAC3, ST8SIA1, STAM, STARD10, STARD13, STARD5, STAT1, STAT5A, STAT5B, STKLD1, STON1, STOX1, STT3B, STUB1, STUM, STX7, STXBP1, STXBP5, SUCLG2, SULT1C2, SUMF1, SUPT16H, SYAP1, SYT11, SYT17, SYT5, SYTL2, TACC1, TAF1B, TAMALIN, TANC1, TAP1, TBC1D14, TBC1D2, TBC1D5, TBCD, TBCEL, TBCK, TCFL5, TCN1, TDRD7, TECPR2, TECR, TEF, TENT5C, TET1, TEX30, TF, TGFB2, TGFBR2, TGFBR3, THEMIS2, THPO, TIMP3, TKT, TLCD4, TLE1, TLE2, TLE6, TLK1, TM4SF1, TMC1, TMCC2, TMED10, TMEFF1, TMEM101, TMEM107, TMEM117, TMEM135, TMEM170B, TMEM181, TMEM204, TMEM245, TMEM268, TMEM52, TMEM63C, TMEM86A, TMEM8B, TMEM97, TMT1A, TMX1, TMX4, TNFAIP3, TNFRSF14, TNFRSF19, TNFRSF1B, TNK2, TNS2, TOB1, TOP1, TOP1MT, TOP2A, TOP2B, TP53INP2, TPGS1, TPM2, TPP1, TPPP, TRAPPC13, TRIB2, TRIM24, TRIM32, TRIM62, TRIM63, TRIM66, TRIO, TRIP6, TRMT9B, TRPM1, TRPM3, TRPT1, TRPV2, TRUB2, TSNAXIP1, TSPAN10, TSPAN3, TSPAN6, TSPAN7, TTC16, TTC3, TTC39B, TTC8, TTLL1, TTYH2, TUBB2A, TUBB3, TUBB4A, TYMS, TYR, TYRO3, UACA, UBA2, UBB, UBE2U, UBE2V2, UBR2, UBR4, UEVLD, UQCRC2, USP1, USP13, USP32, USP48, USP6NL, UXS1, VAPA, VAT1, VAV3, VEPH1, VGF, VGLL4, VLDLR, VPS11, VPS13A, VPS13C, VPS26C, VPS41, VPS54, VWA1, WAS, WASF1, WASHC5, WDR91, WIPF1, WIPI1, WNT5A, XRCC1, XRCC5, XXYLT1, XYLT1, YBX2, YWHAH, YWHAQ, ZAP70, ZBTB22, ZC3H12C, ZCCHC24, ZCCHC9, ZCRB1, ZDBF2, ZDHHC13, ZDHHC4, ZFP36L1, ZFPM1, ZFYVE16, ZFYVE28, ZHX2, ZMIZ1, ZMYM3, ZNF106, ZNF318, ZNF366, ZNF438, ZNF48, ZNF518B, ZNF618, ZNF629, ZNF648, ZNF704, ZNF749, ZNF837

Column: elife06857s003.xlsx-BRG1_10kb-bound_UP-List-Ensembl_gene_id
Genes (549): AANAT, ABI3BP, ACTA2, ACTG2, ADAMTS1, ADCY5, ADGRG3, AGBL3, AIRIM, AKT1S1, ALCAM, ALDH18A1, ALOXE3, ALPK3, AMOTL2, AMPD2, AMY2B, ANGPTL4, ANGPTL6, ANKAR, ANKRD1, ANKRD2, ANKRD29, ANKS3, ANXA1, ARAP2, ARF4, ARHGAP20, ARID5A, ARL1, ARL2BP, ARL4A, ATCAY, ATF3, AVIL, AXDND1, B3GAT2, BCAR1, BCL9L, BEND6, BFSP1, BHMT, BICRA, BROX, BTN1A1, C11orf24, C11orf42, C11orf68, C12orf71, C19orf25, C19orf33, C19orf38, C1orf122, C1orf162, C20orf204, C3orf52, C5AR1, C7, C7orf25, CACNB4, CALCR, CALHM3, CATSPER3, CCDC54, CCDC81, CCDC86, CCL20, CCN1, CCN2, CD101, CD247, CD28, CD36, CDC26, CDCP2, CDK15, CDK5R1, CDK7, CDKL4, CFAP251, CFL2, CGA, CITED2, CLIP2, CLIP4, CMTM3, CNGA1, CNN1, CNR1, COL11A1, COL16A1, COL1A1, COLEC11, COX20, CPA5, CPLANE2, CREB3, CREB5, CRYAA, CRYBG2, CSF1R, CSRNP1, CSRNP3, CTNNAL1, CXCL10, CXCL3, CXCL8, CXCR6, DDR1, DEUP1, DHDDS, DHX34, DHX37, DISP3, DLGAP4, DMP1, DMRT1, DNAJB4, DNAJC1, DNAJC12, DOT1L, DRC10, DYNLRB1, DYNLT2, DYSF, EEF1B2, EFCAB13, EID3, EIF2AK3, ENKUR, ENPP4, EPHA2, EPHX3, EPHX4, EPS8L2, EPSTI1, ERICH6B, FAM186A, FAM194C, FAM32A, FAT4, FBLL1, FBXW12, FES, FHDC1, FHL3, FILIP1L, FIZ1, FLRT3, FOSB, FOXD1, FRZB, FURIN, FUT3, FZD2, GABRB2, GAD1, GADD45A, GADD45B, GAR1, GAS2, GATM, GBP1, GBP2, GBP6, GBX2, GFI1, GLIPR1L2, GLIS2, GLRX2, GNG11, GOLGA3, GOLGA7B, GOSR2, GPER1, GPR176, GPRC5A, GPX5, GRIA4, H2AJ, HBB, HCAR3, HEMK2, HGD, HMGCS2, HMOX1, HNF4A, HOMER2, HOXB6, HOXD12, HPS1, HS1BP3, HSPA2, HSPH1, HTN1, HTR3B, ID1, ID2, ID3, ID4, IFI44L, IFRD1, IFRD2, IGDCC3, IL12RB2, IL24, IL32, IL6, IL7R, INPP5K, IPCEF1, IRS1, ITGAD, ITPRID1, JCHAIN, JUND, KAZALD1, KCNN4, KCNS1, KCNV2, KCTD13, KCTD14, KDM2A, KIAA1755, KLF10, KLF5, KLHDC3, KLHL21, KLRD1, KPNA4, KRTAP19-1, KRTAP2-1, KRTAP2-3, KRTAP3-3, KRTCAP3, KXD1, LACTB2, LAG3, LAMC2, LAMTOR1, LCE2A, LCP1, LHB, LIF, LIPH, LMO7, LOX, LRRC37A3, LRRN3, LSM7, LYPD1, LYPD5, LYSMD3, LYZ, MAFK, MAK16, MALT1, MAMDC2, MAML1, MAOA, MAP1S, MAP2, MAP2K3, MAP2K7, MAP3K8, MAPKAP1, MARCHF4, MARCHF8, MB21D2, MBOAT4, MECOM, MED10, MED16, MED8, METTL27, METTL5, MFSD2B, MINAR1, MKRN3, MMADHC, MOG, MPZL3, MRAP, MRTO4, MS4A4A, MTHFD2L, MTMR11, MTMR7, MUC7, MYADM, MYL12B, NAA50, NAA60, NADK2, NAT9, NBPF1, NCF4, NCR3LG1, NEK3, NEK5, NFAM1, NHLH1, NKAIN1, NKD1, NKIRAS2, NME2, NMNAT3, NOCT, NOL8, NOP16, NPAS3, NR0B1, NR1H2, NR1I3, NR2C2AP, NTMT2, NTN4, NTNG1, NUAK2, NUS1, OC90, OCIAD2, OLFML3, OR2H1, OTOGL, OXCT1, P3H2, PACRGL, PARD3B, PCBD1, PCBD2, PCF11, PDLIM5, PDP1, PDRG1, PDXK, PES1, PEX5L, PHLDB2, PIK3R2, PIP5K1C, PLA2G4C, PLAC8L1, PLD6, PLN, PLPP5, PNRC2, PPP1R15A, PPP1R1C, PPP1R42, PPP2R1A, PRICKLE1, PRICKLE2, PRKAB1, PROZ, PRR16, PRSS23, PTAFR, PTCH1, PTCH2, PTGER4, PTGR2, PTPA, PTPDC1, PTPRB, PTPRZ1, QRFPR, RABEPK, RABGGTB, RAD21L1, RASSF1, RAVER1, RBM34, RBMS2, RBP1, RCAN1, RCSD1, RDH5, RETREG1, RFFL, RFTN2, RHOB, RHOC, RIPOR2, RRAGB, RRP12, RTN4, RTP3, S100A10, S100A11, S1PR1, SCHIP1, SELENOP, SEMA3B, SERPINA12, SERPINB7, SERTAD1, SERTAD3, SESN2, SET, SF3B5, SFN, SGCZ, SH3TC2, SKAP1, SLA2, SLC15A3, SLC16A1, SLC17A5, SLC1A5, SLC22A5, SLC25A18, SLC25A20, SLC29A3, SLC2A8, SLC2A9, SLC36A1, SLC38A1, SLC43A1, SLC45A3, SLC4A4, SLC7A8, SLIT2, SLITRK6, SMCO3, SMG9, SMIM45, SMOX, SMURF2, SMYD5, SNAPC1, SNRNP27, SNTN, SNX15, SOCS2, SPAG6, SPATA2, SPATA33, SPDYA, SPRY4, SRF, SRM, SRRM5, STK40, STMN4, STOML3, SUSD1, SUSD5, SWI5, SYDE2, SYK, SYNM, TAF13, TAF7, TAPBP, TBC1D13, TBC1D4, TCAIM, TCEAL1, TEDDM1, TFAP2E, TFEC, TGFBI, TLDC2, TLR6, TM4SF18, TMED6, TMEM108, TMEM144, TMEM184B, TMEM243, TMEM25, TMEM39A, TMEM91, TMPRSS9, TNC, TNFAIP6, TNFSF18, TOR1AIP2, TPRG1L, TRAF1, TREH, TRIB1, TRMT10B, TSC22D1, TSC22D2, TSGA10, TSLIG1, TSPAN12, TXNRD1, UBE2D4, UBE3D, UNC80, URM1, USP50, VSNL1, WDR87, WDR89, WWC1, YAE1, YDJC, ZBBX, ZBED8, ZBTB26, ZBTB49, ZBTB5, ZC3H7B, ZCWPW1, ZFAND2A, ZFP28, ZFP69B, ZNF121, ZNF136, ZNF140, ZNF146, ZNF165, ZNF181, ZNF185, ZNF20, ZNF212, ZNF215, ZNF248, ZNF263, ZNF284, ZNF300, ZNF45, ZNF471, ZNF473, ZNF526, ZNF527, ZNF546, ZNF557, ZNF562, ZNF565, ZNF567, ZNF570, ZNF582, ZNF583, ZNF699, ZNF708, ZNF717, ZNF718, ZNF766, ZNF783, ZNF79, ZNF813, ZNF850, ZNF875, ZPR1

Column: elife06857s003.xlsx-BRG1_10kb-bound_UP-List-Gene_name
Genes (557): AANAT, ABI3BP, ACTA2, ACTG2, ADAMTS1, ADCY5, ADGRG3, AGBL3, AIRIM, AKT1S1, ALCAM, ALDH18A1, ALOXE3, ALPK3, AMOTL2, AMPD2, AMY2B, ANGPTL4, ANGPTL6, ANKAR, ANKRD1, ANKRD2, ANKRD29, ANKS3, ANXA1, ARAP2, ARF4, ARHGAP20, ARID5A, ARL1, ARL2BP, ARL4A, ATCAY, ATF3, AVIL, AXDND1, B3GAT2, BCAR1, BCL9L, BEND6, BFSP1, BHLHE40, BHMT, BICRA, BROX, BTN1A1, C11orf24, C11orf42, C11orf68, C12orf71, C19orf25, C19orf33, C19orf38, C1orf122, C1orf162, C20orf204, C3orf52, C5AR1, C7, C7orf25, CACNB4, CALCR, CALHM3, CATSPER3, CCDC39, CCDC54, CCDC81, CCDC86, CCL20, CCN1, CCN2, CD101, CD247, CD28, CD36, CDC26, CDCP2, CDK15, CDK5R1, CDK7, CDKL4, CFAP251, CFL2, CGA, CITED2, CLIP2, CLIP4, CMTM3, CNGA1, CNN1, CNR1, COL11A1, COL16A1, COL1A1, COLEC11, COX20, CPA5, CPLANE2, CREB3, CREB5, CRYAA, CRYBG2, CSF1R, CSRNP1, CSRNP3, CTNNAL1, CXCL10, CXCL3, CXCL8, CXCR6, DDR1, DEUP1, DHDDS, DHX34, DHX37, DISP3, DLGAP4, DMP1, DMRT1, DNAJB4, DNAJC1, DNAJC12, DOT1L, DRC10, DYNLRB1, DYNLT2, DYSF, EEF1B2, EFCAB13, EID3, EIF2AK3, ENKUR, ENPP4, EPHA2, EPHX3, EPHX4, EPS8L2, EPSTI1, ERICH6B, FAM186A, FAM194C, FAM32A, FAT4, FBLL1, FBXW12, FDX2, FES, FHDC1, FHL3, FILIP1L, FIZ1, FLRT3, FOSB, FOXD1, FRZB, FURIN, FUT3, FZD2, GABRB2, GAD1, GADD45A, GADD45B, GAR1, GAS2, GATM, GBP1, GBP2, GBP6, GBX2, GFI1, GLIPR1L2, GLIS2, GLRX2, GNG11, GOLGA3, GOLGA7B, GOSR2, GPER1, GPR176, GPRC5A, GPX5, GRIA4, H2AJ, H4C5, HBB, HCAR3, HEMK2, HGD, HMGCS2, HMOX1, HNF4A, HOMER2, HOXB6, HOXB7, HOXD12, HPS1, HS1BP3, HSPA2, HSPH1, HTN1, HTR3B, ID1, ID2, ID3, ID4, IFI44L, IFRD1, IFRD2, IGDCC3, IL12RB2, IL24, IL32, IL6, IL7R, INPP5K, IPCEF1, IRS1, ITGAD, ITPRID1, JCHAIN, JUND, KAZALD1, KCNN4, KCNS1, KCNV2, KCTD13, KCTD14, KDM2A, KIAA1755, KLF10, KLF5, KLHDC3, KLHL21, KLRD1, KPNA4, KRTAP19-1, KRTAP2-1, KRTAP2-3, KRTAP3-3, KRTCAP3, KXD1, LACTB2, LAG3, LAMC2, LAMTOR1, LCE2A, LCP1, LHB, LIF, LIPH, LMO7, LOX, LRRC37A3, LRRN3, LSM7, LYPD1, LYPD5, LYSMD3, LYZ, MAFK, MAK16, MALT1, MAMDC2, MAML1, MAOA, MAP1S, MAP2, MAP2K3, MAP2K7, MAP3K8, MAPKAP1, MARCHF4, MARCHF8, MB21D2, MBOAT4, MECOM, MED10, MED16, MED8, METTL27, METTL5, MFSD2B, MINAR1, MKRN3, MMADHC, MOG, MPZL3, MRAP, MRTO4, MS4A4A, MTHFD2L, MTMR11, MTMR7, MUC7, MYADM, MYL12B, NAA50, NAA60, NADK2, NAT9, NBPF1, NCF4, NCR3LG1, NEK3, NEK5, NFAM1, NHLH1, NKAIN1, NKD1, NKIRAS2, NME1-NME2, NMNAT3, NOCT, NOL8, NOP16, NPAS3, NR0B1, NR1H2, NR1I3, NR2C2AP, NTMT2, NTN4, NTNG1, NUAK2, NUS1, OC90, OCIAD2, OLFML3, OR2H1, OTOGL, OXCT1, P3H2, PACRGL, PARD3B, PCBD1, PCBD2, PCF11, PDLIM5, PDP1, PDRG1, PDXK, PES1, PEX5L, PHLDB2, PIK3R2, PIP5K1C, PLA2G4C, PLAC8L1, PLD6, PLN, PLPP5, PNRC2, PPP1R15A, PPP1R1C, PPP1R42, PPP2R1A, PRICKLE1, PRICKLE2, PRKAB1, PRORP, PROZ, PRR16, PRSS23, PTAFR, PTCH1, PTCH2, PTGER4, PTGR2, PTPA, PTPDC1, PTPRB, PTPRZ1, QRFPR, RABEPK, RABGGTB, RAD21L1, RASSF1, RAVER1, RBM34, RBMS2, RBP1, RCAN1, RCSD1, RDH5, RETREG1, RFFL, RFTN2, RHOB, RHOC, RIPOR2, RRAGB, RRP12, RTN4, RTP3, S100A10, S100A11, S1PR1, SCHIP1, SELENOP, SEMA3B, SERPINA12, SERPINB7, SERTAD1, SERTAD3, SESN2, SET, SF3B5, SFN, SGCZ, SH3TC2, SKAP1, SLA2, SLC15A3, SLC16A1, SLC17A5, SLC1A5, SLC22A5, SLC25A18, SLC25A20, SLC29A3, SLC2A8, SLC2A9, SLC36A1, SLC38A1, SLC43A1, SLC45A3, SLC4A4, SLC7A8, SLIT2, SLITRK6, SMCO3, SMG9, SMIM45, SMOX, SMURF2, SMYD5, SNAPC1, SNRNP27, SNTN, SNX15, SOCS2, SPAG6, SPATA2, SPATA33, SPDYA, SPRY4, SRF, SRM, SRRM5, STK40, STMN4, STOML3, SUSD1, SUSD5, SWI5, SYDE2, SYK, SYNM, TAF13, TAF7, TAPBP, TBC1D13, TBC1D4, TCAIM, TCEAL1, TEDDM1, TFAP2E, TFEC, TGFBI, TLDC2, TLR6, TM4SF18, TMED6, TMEM108, TMEM144, TMEM184B, TMEM243, TMEM25, TMEM39A, TMEM91, TMPRSS9, TNC, TNFAIP6, TNFSF18, TOR1AIP2, TPRG1L, TRAF1, TREH, TRIB1, TRMT10B, TSC22D1, TSC22D2, TSGA10, TSLIG1, TSPAN12, TXNIP, TXNRD1, UBE2D4, UBE3D, UNC80, URM1, USP50, VSNL1, WDR87, WDR89, WWC1, YAE1, YDJC, ZBBX, ZBED8, ZBTB26, ZBTB49, ZBTB5, ZC3H7B, ZCWPW1, ZFAND2A, ZFP28, ZFP69B, ZNF121, ZNF136, ZNF140, ZNF146, ZNF165, ZNF181, ZNF185, ZNF20, ZNF212, ZNF215, ZNF248, ZNF263, ZNF284, ZNF300, ZNF45, ZNF471, ZNF473, ZNF488, ZNF526, ZNF527, ZNF546, ZNF557, ZNF562, ZNF565, ZNF567, ZNF570, ZNF582, ZNF583, ZNF699, ZNF708, ZNF717, ZNF718, ZNF766, ZNF783, ZNF79, ZNF813, ZNF850, ZNF875, ZPR1
